Gene lists read by software from the paper's tables and supplementary files (Rummagene). Names were converted to human gene symbols, whatever the organism studied; row order is not kept.

Genes (7): CXCR4, GAPDH, MDM2, NANOG, POU5F1, SOX17, SOX2
Column: 1045.nxml--Target_gene

Paper: PMC6469420
